Paper: PMC13590554 (part 1 of 2)
Source: Rummagene, which extracts columns of genes from supplementary tables. Genes are given as human symbols even where the study used another organism, and not in the table's order.

Column: Table4.xlsx-S244_UUDD_BP-Genes
Genes (183): ABCC4, ADAM19, AHNAK, AKAP11, AKT1S1, ANKLE2, ANKRD17, ANKS1A, ARHGAP1, ARHGAP24, ARHGEF11, ARHGEF18, ARID1A, ARID5B, ASAP1, ATAD2, BABAM1, BAIAP2L1, BAZ1B, BAZ2A, BCL7C, BIN1, BIRC6, BMP2K, BOD1L1, CADM4, CAVIN1, CCM2, CCNT2, CCNYL1, CDC23, CDC42EP4, CHAF1A, CHAMP1, CHMP2B, CLASP1, CSRP1, DAB2, DDX20, DHX16, DIDO1, DKC1, DNMT1, DOCK6, DOT1L, EDC4, EIF3C, EIF4G1, ELAVL1, EPB41L2, EPHA2, ERBIN, ERCC5, ESYT1, F11R, FOXK1, GAS2L1, HELZ2, HLA-A, HMGA2, HSPB1, ING5, ITGA5, ITGB1, JCAD, JOSD1, JUN, KANK2, KMT2D, LARP1, LATS2, LIMA1, LMNA, LMNB2, LSR, MAP1B, MAP4K4, MARK3, MAST4, MCM3AP, MCM4, MDC1, MEF2A, MICAL1, MICALL1, MTCL1, MTSS2, MYCBP2, MYO18A, NBAS, NCBP1, NES, NF1, NFIL3, NOP14, NOP2, NOP56, NOP58, NSD1, NSMCE3, NUP50, NUP88, OFD1, OSBPL11, OSER1, PARD3, PCM1, PCYT1A, PDLIM5, PEAK1, PGRMC1, PHF3, PHLDB1, PHLDB2, PI4KB, PIAS1, PKP3, PPID, PRAG1, PRKAR2A, PRKCD, PRKD2, PYGO2, RAB11FIP5, RBL2, RELL1, RER1, RPGR, RPTOR, RRBP1, RRM2, RSL1D1, RTN1, SCAF11, SCAMP3, SCARF2, SCRIB, SEPTIN9, SH3BP4, SIPA1, SLC12A2, SLC20A1, SLC35B2, SLC35H1, SLC4A2, SLC4A7, SLC6A15, SLC7A11, SNIP1, SNX17, SP100, SPTBN1, SRRM2, SRSF1, STIM2, STX10, SVIL, TAF3, TERF2, THRAP3, TMCC1, TMEM87A, TMF1, TNK2, TP53BP1, TP53BP2, TPI1, TRAF4, TTF1, TWF1, UBE2O, UBE2V1, UHRF2, WASL, WTAP, XPC, XRCC1, YEATS2, ZBTB7A, ZDHHC20, ZDHHC5, ZNF148, ZNF609

Column: Table4.xlsx-S244_UUDD_BP-Unnamed_9
Genes (158): ABCC4, ABRAXAS1, ADD1, AHNAK, AKT1S1, ANKLE2, ANKRD17, ARHGAP24, ARHGEF11, ARID1A, ARID5B, ASAP1, ATAD2, BABAM1, BAIAP2L1, BAZ1B, BAZ2A, BCL7C, BIN1, BIRC6, BMP2K, CADM4, CCM2, CCNT2, CDC23, CDC42EP1, CDC42EP4, CDYL, CHAF1A, CHAMP1, CHMP2B, CLASP1, CSRP1, DAB2, DGCR8, DHX16, DKC1, DNMT1, DOT1L, EIF3C, EIF4G1, EPHA2, ERBIN, ERCC5, ESYT1, F11R, FOXK1, GAS2L1, HLA-A, HMGA2, HSPB1, ING5, ITGA5, ITGB1, JCAD, JUN, KANK2, KMT2D, LARP1, LATS2, LMNA, LMNB2, LSR, MAF1, MAP1B, MAP4K4, MARCKSL1, MARK3, MCM3AP, MCM4, MDC1, MICAL1, MICALL1, MTSS2, MYCBP2, MYO18A, NCBP1, NES, NF1, NFIL3, NOP14, NSD1, NSMCE3, NUP50, NUP88, OSBPL11, PARD3, PCM1, PCYT1A, PDLIM5, PEAK1, PGRMC1, PHLDB2, PI4KB, PIAS1, PKP3, PLEC, PPID, PRAG1, PRKAR2A, PRKCD, PRKD2, PYGO2, RAB11FIP5, RBBP6, RBL2, RER1, RING1, RPRD2, RPTOR, RRBP1, RRM2, RRP36, RSF1, RSL1D1, SCAF11, SCRIB, SEPTIN9, SF3B1, SH3BP4, SIPA1, SLC12A2, SLC20A1, SLC35B2, SLC4A2, SLC6A15, SLC7A11, SNX17, SP100, SPTBN1, SRGAP1, SRSF1, STIM2, STX10, TAF3, TERF2, THRAP3, TMCC1, TNK2, TP53BP1, TP53BP2, TPI1, TRAF4, TWF1, UBE2O, UBE2V1, UHRF2, WASL, WDR33, WTAP, XRCC1, YEATS2, ZBTB7A, ZDHHC20, ZDHHC5, ZNF148, ZNF609, ZNF638

Column: Table4.xlsx-S244_UUDD_BP-Unnamed_10
Genes (120): ABCC4, ABRAXAS1, ADD1, AHNAK, AKT1S1, ANKS1A, ARHGAP1, ARHGAP24, ARID1A, ASAP1, ATAD2, BAIAP2L1, BAZ1B, BIN1, BMP2K, CAVIN1, CCM2, CCNYL1, CDC23, CDC42EP4, CHAMP1, CHMP2B, CLASP1, CSRP1, DAB2, DDX20, DHX16, DIDO1, DOT1L, EAPP, EIF4G1, ELAVL1, EPB41L1, EPB41L2, EPHA2, ERBIN, ERCC5, F11R, HLA-A, HMGA2, HSPB1, ING5, ITGA5, ITGB1, JCAD, JUN, KANK2, KMT2D, LARP1, LMNA, LMNB1, LMNB2, LSR, MAP4K4, MARK3, MCRIP1, MICAL1, MICALL1, MTCL1, MYCBP2, MYO18A, NCBP1, NES, NF1, NFIL3, NOP2, NOP58, NSD2, NSMCE3, NUP88, PARD3, PCM1, PHLDB2, PIAS1, PKP3, PLEC, PPID, PRAG1, PRKCD, PRKD2, RAB11FIP5, RBBP6, RBL2, RBM12B, RELL1, RING1, RPGR, RRM2, RSF1, RTN1, SCAF11, SCARF2, SCRIB, SF3B1, SH3BP4, SIPA1, SLC20A1, SLC4A2, SLC6A15, SNIP1, SRSF1, STX10, TACC2, TAF3, TERF2, THRAP3, TMF1, TNK2, TP53BP1, TRAF4, TWF1, UBE2O, UBE2V1, UHRF2, WASL, WTAP, XPC, ZBTB7A, ZDHHC5, ZNF148

Column: Table4.xlsx-S244_UUDD_BP-Unnamed_11
Genes (91): ADD1, AKT1S1, ARHGAP1, ARHGEF18, ARID1A, ASAP1, ATAD2, BAZ2A, BCL7C, BIRC6, BMP2K, CADM4, CAVIN1, CCM2, CCNT2, CCNYL1, CDC23, CDC42EP1, CHAMP1, CHMP2B, CLASP1, CSRP1, DDX20, DIDO1, DKC1, DOT1L, EIF4G1, ELAVL1, EPB41L2, EPHA2, F11R, FOXK1, GAS2L1, HMGA2, HSPB1, JCAD, KANK2, LATS2, LMNA, LMNB2, MAP4K4, MCM4, MCRIP1, MICALL1, MTSS2, MYCBP2, MYO18A, NCBP1, NF1, NFIL3, NOP2, NSMCE3, PARD3, PDLIM5, PEAK1, PHLDB2, PI4KB, PKP3, PPID, PRKCD, PRKD2, RANBP10, RPGR, RRM2, RRP36, RSF1, SCAF11, SCRIB, SF3B1, SIPA1, SLC20A1, SLC35B2, SLC35H1, SLC4A2, SNIP1, SNX17, SP100, SPTBN1, SRGAP1, SRSF1, STX10, TERF2, TMCC1, UBE2O, UBE2V1, WASL, XRCC1, YEATS2, ZBTB7A, ZDHHC5, ZNF148

Column: Table4.xlsx-S244_UUDD_BP-Unnamed_12
Genes (70): ARHGAP1, ARID1A, ASAP1, BAZ1B, BCL7C, BIN1, BIRC6, BOD1L1, CCM2, CDC42EP1, CHMP2B, CLASP1, DAB2, DDX20, DHX16, DKC1, DOT1L, EIF3C, EIF4G1, ELAVL1, EPHA2, ERBIN, ERCC5, ESYT1, F11R, GAS2L1, HLA-A, HMGA2, HSPB1, ITGA5, JCAD, JMJD1C, LMNA, LMNB1, LMNB2, LSR, MAP4K4, MICAL1, MTSS2, MYO18A, NES, NF1, NOP2, NSD1, NSD2, NSMCE3, PDLIM5, PHLDB2, PRKD2, RANBP10, RPGR, RRM2, RRP36, RSF1, SCAMP3, SF3B1, SH3BP4, SLC4A2, SP100, SPTBN1, SRGAP1, SRSF1, TAF3, TERF2, TMF1, TP53BP1, WTAP, XPC, YEATS2, ZNF318

Column: Table4.xlsx-S244_UUDD_BP-Unnamed_13
Genes (55): ARHGEF18, ARID1A, ARID5B, ASAP1, BAZ2A, BCL7C, CCNT2, CLASP1, DDX20, DHX16, EAPP, EIF3C, ELAVL1, EPHA2, ERCC5, F11R, FOXK1, HMGA2, HSPB1, LMNB1, LMNB2, MAP4K4, MARK3, MYO18A, NES, NF1, NOP2, NSD2, PHLDB2, PIAS1, PKP3, PRKD2, RBBP6, RPGR, RRP36, RSF1, SCAF11, SEPTIN9, SF3B1, SH3BP4, SIPA1, SLC20A1, SPTBN1, TERF2, TMF1, TP53BP1, TP53BP2, TTF1, TWF1, UBE2V1, UHRF2, WASL, XPC, XRCC1, ZBTB7A

Column: Table4.xlsx-S244_UUDD_BP-Unnamed_14
Genes (44): ARHGEF18, ARID1A, ARID5B, BAZ1B, BAZ2A, BIN1, CAAP1, CCM2, CCNT2, CDC42EP1, CLASP1, DDX20, EIF3C, EIF4G1, FOXK1, HMGA2, HSPB1, ING5, ITGA5, JMJD1C, LMNB1, LMNB2, MAP4K4, MARK3, NCBP1, NES, NF1, NOP2, NUP88, PIAS1, PRKD2, RBM6, RPGR, RRP36, RSF1, SCRIB, SF3B1, SNIP1, SPTBN1, STX10, TERF2, UBE2V1, XPC, ZNF608

Column: Table4.xlsx-S244_UUDD_BP-Unnamed_15
Genes (32): ARID1A, BAZ1B, BIRC6, CAAP1, CLASP1, DDX20, DOT1L, EPHA2, HMGA2, JCAD, LMNB1, MAP4K4, NFIL3, PHLDB2, PIAS1, PPID, RPGR, RPRD2, RPTOR, RRBP1, RSF1, SCRIB, SF3B1, SH3BP4, SRSF1, TCF20, TERF2, TMCC1, TP53BP2, UBE2V1, XPC, ZNF609

Column: Table4.xlsx-S244_UUDD_BP-Unnamed_16
Genes (29): ADD1, ARID1A, BABAM1, BAZ2A, BCL7C, BIRC6, CLASP1, DDX20, EIF4G1, ELAVL1, ERCC5, FOXK1, HMGA2, ING5, JCAD, LMNB2, MTSS2, NFIL3, NSD1, PARD3, PIAS1, PPID, PRKD2, RBM6, SCRIB, SF3B1, TCF20, TERF2, WASL

Column: Table4.xlsx-S244_UUDD_BP-Unnamed_17
Genes (26): ADAM19, BCL7C, CCM2, DAB2, DKC1, ERCC5, FOXK1, ING5, JMJD1C, LMNA, MAP4K4, MTSS2, PPID, PRKD2, RBM6, RPTOR, RSF1, RSL1D1, SIPA1, SLC7A11, TCF20, THRAP3, UBE2V1, WASL, ZBTB7A, ZNF148

Column: Table4.xlsx-S244_UUDD_BP-Unnamed_18
Genes (23): CHAF1A, DAB2, DGCR8, DHX16, HELZ2, ING5, ITGA5, MAF1, MAP4K4, NSD1, PPID, PRKD2, RBL2, SF3B1, SH3BP4, SIPA1, TCF20, TERF2, UBE2V1, WASL, WDR33, ZBTB7A, ZNF608

Column: Table4.xlsx-S244_UUDD_BP-Unnamed_19
Genes (17): BAZ1B, CCM2, CLASP1, FOXK1, ING5, LATS2, MAP4K4, NFIL3, PRKD2, RBBP6, RPTOR, RRP36, SIPA1, YEATS2, ZBTB7A, ZNF318, ZNF609

Column: Table4.xlsx-S244_UUDD_BP-Unnamed_20
Genes (14): BCL7C, BIN1, BIRC6, HELZ2, HIVEP3, LARP1, MEF2A, PKP3, SF3B1, TP53BP1, WASL, YEATS2, ZNF608, ZNF609

Column: Table4.xlsx-S244_UUDD_BP-Unnamed_21
Genes (13): AKT1S1, BIN1, CCM2, CSRP1, EAPP, EPHA2, HELZ2, JUN, NFIL3, RBM6, TP53BP1, ZBTB7A, ZNF609

Column: Table4.xlsx-S244_UUDD_BP-Unnamed_22
Genes (10): DAB2, EAPP, EIF4G1, NF1, NFIL3, NSD1, RING1, SF3B1, UBE2V1, ZNF609

Column: Table4.xlsx-S244_UUDD_BP-Unnamed_23
Genes (8): BCL7C, HIVEP3, MYO18A, NSMCE3, THRAP3, YEATS2, ZNF148, ZNF608

Column: Table4.xlsx-S244_UUDD_BP-Unnamed_24
Genes (8): ARID5B, BIRC6, NFIL3, NSD1, NSD2, PRKD2, TP53BP1, ZBTB7A

Column: Table4.xlsx-S244_UUDD_BP-Unnamed_25
Genes (8): CCM2, ERCC5, HMGA2, NSD1, SF3B1, TAF3, ZNF638, ZNF768

Column: Table4.xlsx-S244_UUDD_BP-Unnamed_26
Genes (8): BCL7C, HIVEP3, MEF2A, PIAS1, PPID, RBM12B, TP53BP1, ZBTB7A

Column: Table4.xlsx-S244_UUDD_BP-Unnamed_27
Genes (7): ARHGEF11, DAB2, EAPP, NSD2, PPID, TP53BP1, ZNF768

Column: Table4.xlsx-S244_UUDD_BP-Unnamed_28
Genes (7): ADNP, HIVEP3, JUN, MAP4K4, SF3B1, YEATS2, ZNF644

Column: Table4.xlsx-S244_UUDD_BP-Unnamed_29
Genes (6): ATAD2, BIN1, TAF3, TP53BP1, UBE2V1, ZNF148

Column: Table4.xlsx-S244_UUDD_BP-Unnamed_30
Genes (5): HMGA2, ZBTB7A, ZNF148, ZNF318, ZNF644

Column: Table4.xlsx-S244_UUDD_DIS1-Genes
Genes (41): ADNP, ALDOA, ANKLE2, ARID1A, ARID5B, BAP1, BAZ1B, BIN1, CCM2, CHMP2B, DGCR8, DKC1, DNMT1, DOCK6, DOT1L, EHBP1, ERCC5, HLA-A, HMGA2, KANK2, KMT2D, LMNA, MAP1B, MCM4, MICAL1, NF1, NOP56, NSD2, OFD1, PAK1, PCYT1A, PHLDB1, PLEC, PRKCD, SLC12A2, SLC35B2, SLC4A2, SVIL, TPI1, XRCC1, ZNF644

Column: Table4.xlsx-S244_UUDD_DIS1-Unnamed_9
Genes (40): ALDOA, ANKLE2, ARHGEF18, ARID1A, ARID5B, BAZ1B, BIN1, CAVIN1, CCM2, DGCR8, DKC1, DNMT1, DOCK6, DOT1L, EHBP1, EIF4G1, EPHA2, ERCC5, HLA-A, HMGA2, JUN, KMT2D, LMNA, LMNB1, LMNB2, MAP1B, MCM3AP, NF1, NOP56, PCYT1A, PHLDB1, PLEC, RPGR, SLC12A2, SLC35B2, SLC7A6OS, TMPO, TPI1, XPC, XRCC1

Column: Table4.xlsx-S244_UUDD_DIS1-Unnamed_10
Genes (23): ADNP, ANKLE2, ARHGEF18, ARID1A, BAP1, CAVIN1, DGCR8, DKC1, DNMT1, HLA-A, KMT2D, LMNA, LMNB1, MAP1B, MCM4, PCYT1A, PHLDB1, PI4KB, PRKCD, RPGR, SLC35B2, TMPO, YEATS2

Column: Table4.xlsx-S244_UUDD_DIS1-Unnamed_11
Genes (20): ALDOA, ARID1A, ARID5B, CAVIN1, DHX16, DKC1, DNMT1, HMGA2, HSPB1, LMNA, LMNB1, MICAL1, NSD1, PCYT1A, PHLDB1, PLEC, PRKCD, RPGR, TPI1, XRCC1

Column: Table4.xlsx-S244_UUDD_DIS1-Unnamed_12
Genes (17): ARHGEF18, ARID1A, BAP1, CAVIN1, CHMP2B, DHX16, DKC1, DOT1L, HSPB1, LMNA, LMNB2, MICAL1, PLEC, PRKCD, SLC4A2, SNIP1, XRCC1

Column: Table4.xlsx-S244_UUDD_DIS1-Unnamed_13
Genes (16): BIN1, DOT1L, EHBP1, ERCC5, HLA-A, LMNA, LMNB1, LMNB2, MAP1B, NF1, NSD1, PRKCD, SEPTIN9, SLC4A2, XPC, XRCC1

Column: Table4.xlsx-S244_UUDD_DIS1-Unnamed_14
Genes (15): ADNP, ARHGEF18, ARID5B, ERCC5, HSPB1, LMNA, LMNB1, LMNB2, PAK1, PCM1, PLEC, RPGR, XPC, XRCC1, ZNF644

Column: Table4.xlsx-S244_UUDD_DIS1-Unnamed_15
Genes (15): BAZ1B, DAB2, EPHA2, ERCC5, HMGA2, HSPB1, LMNB1, LMNB2, NSD2, PAK1, PLEC, RPGR, SLC4A2, SLC7A6OS, XPC

Column: Table4.xlsx-S244_UUDD_DIS1-Unnamed_16
Genes (15): ALDOA, BAZ1B, DHX16, EIF4G1, HLA-A, LMNB1, NSD1, OFD1, PAK1, PI4KB, RPGR, SEPTIN9, SLC4A2, SLC7A6OS, YEATS2

Column: Table4.xlsx-S244_UUDD_DIS1-Unnamed_17
Genes (11): ARID1A, HLA-A, LMNB2, MICAL1, NOP56, NSD2, PCM1, SEPTIN9, SNIP1, YEATS2, ZNF644

Column: Table4.xlsx-S244_UUDD_DIS1-Unnamed_18
Genes (12): ARID1A, CHMP2B, DGCR8, DHX16, EPHA2, LMNA, LMNB1, MAP1B, MCM3AP, NF1, PCYT1A, RPGR

Column: Table4.xlsx-S244_UUDD_DIS1-Unnamed_19
Genes (10): BIN1, DGCR8, DHX16, DKC1, MICAL1, PLEC, RPGR, SNIP1, TPI1, ZNF644

Column: Table4.xlsx-S244_UUDD_DIS1-Unnamed_20
Genes (10): BAP1, CAVIN1, CCM2, DGCR8, DKC1, LMNA, LMNB1, MICAL1, SNIP1, TMPO

Column: Table4.xlsx-S244_UUDD_DIS1-Unnamed_21
Genes (7): CHMP2B, DKC1, LMNA, NSD1, OFD1, PRKCD, ZNF644

Column: Table4.xlsx-S244_UUDD_DIS1-Unnamed_22
Genes (8): LMNA, MICAL1, OFD1, PCYT1A, PLEC, SNIP1, TMPO, XRCC1

Column: Table4.xlsx-S244_UUDD_DIS1-Unnamed_23
Genes (7): BAZ1B, CCM2, NF1, NOP56, NSD1, OFD1, TPI1

Column: Table4.xlsx-S244_UUDD_DIS1-Unnamed_24
Genes (7): EIF4G1, ERCC5, LMNA, PCYT1A, PRKCD, SEPTIN9, SLC12A2

Column: Table4.xlsx-S244_UUDD_DIS1-Unnamed_25
Genes (6): ADNP, ARID1A, ARID5B, NF1, PCYT1A, TPI1

Column: Table4.xlsx-S244_UUDD_DIS1-Unnamed_26
Genes (6): ARHGEF18, DKC1, ERCC5, PLEC, PRKCD, XRCC1

Column: Table4.xlsx-S244_UUDD_DIS1-Unnamed_27
Genes (5): ADNP, ARHGEF18, ARID5B, HLA-A, NF1

Column: Table4.xlsx-S244_UUDD_DIS1-Unnamed_28
Genes (5): ARHGEF18, ARID1A, EPHA2, ERCC5, HLA-A

Column: Table4.xlsx-S244_UUDD_DIS1-Unnamed_29
Genes (5): ADNP, BIN1, HLA-A, PLEC, SEPTIN9

Column: Table4.xlsx-S244_UUDD_DIS2-Genes
Genes (53): AKAP11, ANKRD17, ARHGAP1, ARHGEF18, ARID5B, BABAM1, BIN1, CAVIN1, CDYL, CHAMP1, CLASP1, DAB2, DHX16, DOCK6, EDC4, ESYT1, FNBP1, HELZ2, HLA-A, HMGA2, ING5, JMJD1C, KANK2, KIAA1671, KMT2D, MBD3, MDC1, MTSS2, NCBP1, NF1, NOL4L, NSD1, PHF3, PHLDB1, PHRF1, PLEC, PRAG1, PRKD2, PYGO2, RER1, RIN1, RING1, RPTOR, RRM2, RSL1D1, SCAMP3, SF3B1, SLC35B2, SLC4A7, SLC6A15, SNX17, SVIL, UHRF2

Column: Table4.xlsx-S244_UUDD_DIS2-Unnamed_9
Genes (53): AHNAK, AKAP11, ARHGEF18, ARID1A, BCL7C, CAVIN1, CHAF1A, DAB2, DHX16, DOCK6, EPB41L1, ESYT1, ESYT2, FNBP1, GOLGA3, HELZ2, HLA-A, HMGA2, ING5, KANK2, KMT2D, MCM3AP, MDC1, NBAS, NCBP1, NF1, NSD1, PCM1, PDXDC1, PGRMC1, PHLDB1, PHRF1, PRAG1, PRKCD, PRKD2, PYGO2, RBM6, RING1, RRM2, SCAMP3, SF3B1, SIPA1, SLC35B2, SLC4A7, SLC6A15, SNIP1, SNX17, SVIL, TACC2, TAF3, TCF20, XPC, ZDHHC5

Column: Table4.xlsx-S244_UUDD_DIS2-Unnamed_10
Genes (56): AKAP11, ANKLE2, ARHGAP1, ARHGEF18, ARID5B, ARL6IP4, BABAM1, BAZ1B, BCL7C, CDC23, CDYL, CEP170, CHAMP1, DHX16, DNMT1, EPB41L1, ESYT1, ESYT2, FNBP1, HLA-A, ING5, JMJD1C, KMT2D, LIMA1, MAST4, MDC1, MGA, MTCL1, NCBP1, NF1, NOL4L, NSD1, NUP50, PHLDB1, PRAG1, PRKAR2A, PRKCD, PYGO2, RBM6, RING1, RPRD2, RRM2, RSL1D1, RTN1, SCAMP3, SLC35B2, SLC4A7, SNIP1, SVIL, TACC2, TAF3, TPI1, ZBTB7A, ZNF318, ZNF638, ZNF768

Column: Table4.xlsx-S244_UUDD_DIS2-Unnamed_11
Genes (52): AHNAK, AKAP11, ALDOA, ANKLE2, ARHGAP1, ARHGEF18, ARID5B, CAVIN1, CHAF1A, DDX20, DHX16, DNMT1, DOT1L, EPHA2, HLA-A, HMGA2, JMJD1C, KIAA1671, LMNA, LSR, MAST4, MGA, NBAS, NCBP1, NF1, NOP58, NSD1, NUP50, PDXDC1, PHLDB1, PRKAR2A, PRKD2, PYGO2, RANBP10, RIN1, RING1, RSL1D1, SCAMP3, SIPA1, SLC20A1, SLC4A2, SLC6A15, SNIP1, SVIL, TAF3, TCF20, TPI1, WTAP, ZBTB7A, ZDHHC20, ZDHHC5, ZNF768

Column: Table4.xlsx-S244_UUDD_DIS2-Unnamed_12
Genes (45): ARHGAP1, ARHGEF18, ARID5B, ARL6IP4, CAVIN1, CDYL, DDX20, DHX16, DOT1L, EHBP1, ESYT2, FNBP1, HLA-A, JMJD1C, MAST4, MCM3AP, MTCL1, NBAS, NF1, NSMCE3, PARD3, PHLDB1, PLEC, PLEKHA5, PRAG1, PRKCD, PRKD2, PYGO2, RANBP10, RBM6, RING1, RSF1, SCAMP3, SIPA1, SLC20A1, SLC4A2, SLC6A15, SNIP1, SPTBN1, TACC2, TAF3, TCF20, TPI1, UHRF2, ZDHHC5

Column: Table4.xlsx-S244_UUDD_DIS2-Unnamed_13
Genes (45): ADD1, ALDOA, ARHGAP1, ARHGEF18, ARID5B, BABAM1, BAIAP2L1, BAZ1B, CAAP1, CAVIN1, CLASP1, DDX20, DHX16, EHBP1, EPHA2, ESYT1, FOXK1, HELZ2, HLA-A, HMGA2, ING5, JMJD1C, JOSD1, LMNB2, MCM3AP, MGA, NOP2, NUP88, PHLDB1, PHRF1, PRKAR2A, PRKCD, PRKD2, RING1, RPRD2, RSF1, SF3B1, SLC20A1, SLC4A2, SLC6A15, SNIP1, SNX17, TACC2, TCF20, ZDHHC5

Column: Table4.xlsx-S244_UUDD_DIS2-Unnamed_14
Genes (44): ALDOA, ARHGEF18, ARID1A, BABAM1, BAZ1B, BAZ2A, CDYL, DDX20, DOT1L, EDC4, EHBP1, EIF3C, EPHA2, ESYT1, GOLGA3, HELZ2, HLA-A, HMGA2, JMJD1C, LMNA, MTSS2, NOP2, NSD1, PDLIM5, PHRF1, PKP3, PRAG1, PYGO2, RBM6, RIN1, RING1, RPRD2, SCAMP3, SF3B1, SH3BP4, SLC4A2, SLC4A7, SLC6A15, SNIP1, TCF20, ZBTB7A, ZDHHC5, ZNF608, ZNF638

Column: Table4.xlsx-S244_UUDD_DIS2-Unnamed_15
Genes (40): ADD1, AKAP11, ALDOA, ARHGAP1, ARHGEF18, BABAM1, BAZ1B, BAZ2A, CAAP1, EDC4, EHBP1, ESYT1, FOXK1, GAS2L1, GOLGA3, HELZ2, HMGA2, ING5, JCAD, JMJD1C, LMNA, MARK3, MTSS2, MYO18A, NCBP1, NSD1, PHRF1, PRKAR2A, PRKCD, PYGO2, RBM6, RIN1, RPRD2, RSF1, SCAMP3, SF3B1, SLC4A2, TAF3, TCF20, ZBTB7A

Column: Table4.xlsx-S244_UUDD_DIS2-Unnamed_16
Genes (39): ADD1, AKAP11, ARID1A, ARID5B, BABAM1, BAZ1B, BAZ2A, BCL7C, CAAP1, CEP170, DDX20, EDC4, EHBP1, EPB41L1, EPHA2, FOXK1, GAS2L1, HELZ2, HLA-A, HMGA2, ING5, LMNA, NOL4L, NSD1, PAK2, PCM1, PHRF1, PKP3, PYGO2, RPRD2, RPTOR, RSL1D1, SCAMP3, SF3B1, SLC4A2, SNIP1, TAF3, THRAP3, XPC

Column: Table4.xlsx-S244_UUDD_DIS2-Unnamed_17
Genes (39): ADAM19, ADD1, AKAP11, ALDOA, ARID1A, ARL6IP4, BABAM1, BAIAP2L1, BAZ1B, BCL7C, BIN1, DAB2, DHX16, EDC4, EHBP1, EIF3C, ESYT2, GOLGA3, HLA-A, LMNA, LSR, MAF1, MARK3, MYO18A, NF1, NSD1, PCM1, PHLDB2, PHRF1, PYGO2, RPRD2, RRBP1, SCAMP3, SIPA1, SLC4A2, SLC4A7, STX10, XPC, ZNF638
